Paper: PMC9241446 (part 5 of 50)
Source: Rummagene, which extracts columns of genes from supplementary tables. Genes are given as human symbols even where the study used another organism, and not in the table's order.

Column: DataSheet_1.xlsx-Supplementary_file_1-Unnamed_13
Caption: R-packages limma (28) and clusterProfiler (29) respectively. The gene set libraries for GSEA ( **Supplementary File 1**)  Gene set library for GSEA  Click here for additional data file
Genes (2237): TRPM3, AKT2, GHR, FXYD2, RYBP, BPGM, GRIN2B, PFKM, FKBP4, GLA, TIMM23, LRFN4, POMGNT2, WAC, TP53, CCL3, LGALS3, RPS6KA4, YAP1, EMP2, MAPK14, GALNT17, DTX3L, PHKB, VPS28, ANO6, DHRS2, ATP1B2, PSMC4, SEC24D, PGP, ETAA1, PLAAT3, NME6, DAB2, MTERF4, MCM7, MAPK11, RABGGTB, LY6D, OR4K17, SMC4, RALA, CAMSAP3, COX15, CHMP7, ITGA11, SCO2, TUBG1, TMTC2, LAT2, TAP2, TRIM5, NUP98, DROSHA, NHLRC1, IL5, RNF41, BLOC1S3, PANK2, CAPN13, SLFN14, STX7, CXCL17, DARS2, EPHA2, PMAIP1, LGALS9, LIN28A, PLIN5, A2ML1, PLA2G4D, USP17L2, CHST14, LAP3, DCXR, S1PR2, RAF1, CDK5R1, AZIN2, DDIT4, ACSL5, ASCL1, LEPROT, MAPRE3, NF1, IL3, MPV17, GDF7, BEND3, CCL5, ABI1, NALF2, HRG, PSMC1, TREML4, MTR, IRF1, SRSF9, NEDD4, ACAA1, FASTKD4, PEX12, PROK2, PROX2, MAPK7, RBSN, ELAC2, RHCE, RAB37, CFTR, ACAT2, GTF2I, EFTUD2, SIX3, DICER1, SHANK2, CPEB1, RAB21, AXL, ATP6AP1, ABCA4, SAFB, FXYD4, ZYX, CDK1, MAPT, OBSCN, COQ8A, TMEM33, AGTR2, ROR1, AGTR1, PRKAR2A, HOXA5, ULK3, FHIP1B, SIGIRR, MORF4L2, DCP2, B3GNT2, OR6T1, NLGN2, SLC39A14, STX1A, IRAK1, SAPCD2, HSD3B1, GPD1L, CD209, HCLS1, TRIM27, CALM3, UPB1, PRDX6, SEMA4D, KCTD11, RHNO1, SEMA4F, MMP9, SGSH, RAP2C, MYO1C, HMGA1, CD46, IFNL4, TLR1, IL1A, ABCC9, DENND6A, ALDH18A1, RAB17, ZNF76, NF2, LARP4, PTPN9, CCNE2, POLR3G, VPS25, SLC25A33, GOLGA8R, TBX3, RIOK3, BMP8B, FADD, SLC35B1, HNRNPF, LRWD1, CD4, DTNBP1, FAS, RBKS, LRP6, EPM2AIP1, SLC7A6, DDX39A, PLTP, PIK3CG, UBR2, CTTN, RAB3GAP1, SNW1, MTSS1, SIK2, ZFYVE26, SCN3B, MFAP4, SLC22A15, PRKAB2, NR4A3, NFKBIA, GREM1, EPN1, CDC37, SOD1, TRPM2, EHD3, DNM2, MTHFD1, PTPRD, RFX3, INSL6, SIRT2, FPR3, IQGAP2, SIRT4, APOB, PLCB1, ATP4B, RAD51, OR56A4, PDCD4, PCBD1, BAZ2A, ZW10, ALDH1A3, AGT, DSC2, MRNIP, PSMG1, POLR3E, BAK1, RBPMS, SLC47A1, KDSR, NCF1, RAB34, CLDN10, AJUBA, ACVR2B, SETD1B, MYO6, ADGRG6, SLC22A3, RPS27A, SMARCA5, MAPK9, GTF2F2, BCAR1, MRPL19, TENM1, EPB41, RPL11, RELB, NUP50, ADCY7, GZMK, NIPA1, KRT19, NECTIN2, ANG, IL17F, ATP12A, TLR4, CYP27C1, GRIN2C, UBE2W, PDCL3, DKK3, MERTK, PRKCZ, CLN5, ACOX3, ARMC5, TYRO3, UBE2D1, PPIF, XCL1, SPACA3, UQCRC2, CDH13, IGF2, UGT1A7, ARL2BP, GABRG2, FOLH1, IFITM1, CHST4, APOA4, RTN4RL1, CDC16, SHH, TGFBR2, KIT, HERPUD1, MAP9, COX6A2, WNK4, DGKE, GAS2L1, COPS3, GPR161, AADAC, FTSJ3, MT1A, CHMP5, CATSPER2, CXCL16, PPARG, OSBPL11, CT45A8, FOXL1, SLC5A10, SOAT1, PTPMT1, SLC30A10, PM20D2, RYR2, OPTN, EBP, SPN, CPEB4, CCL3L1, CSPG5, MUC1, RABGAP1, ILK, ELOVL7, RPS3A, MYD88, FGF12, CFHR5, EXOC4, SMC5, RAB31, ALOX5, KDM1A, B3GNT3, KIF5B, ID3, ANKRD2, SLC51B, GHRL, CHMP2B, CD86, ATP6V0D2, SLC17A6, CHMP4A, PRL, CLDN4, PRXL2A, AGO4, ST7L, GOLPH3L, ASB5, BACE1, SYT7, PCK1, CYP39A1, NET1, IGF1, STEAP3, RPIA, ITPR1, RABL3, BRAF, SMS, ASS1, LAX1, C3AR1, RAD50, MYADM, CCT8, TMSB15A, TAF1, CCS, MMS22L, TAF9B, SLC25A18, CUL4B, DDAH2, STAG2, PLA2R1, ANGPTL8, DPM3, LOC102723475, TMEM126B, FGF7, PLN, GRK2, TICAM1, GUCY2C, GPRC5B, GRIN3B, MAP7D3, ISCU, KYAT1, NSMCE4A, CDK9, NT5C, GIGYF2, COL5A1, EVI2A, EPHA7, RHD, PRSS33, BACH1, SNCAIP, LRP5, CYP26C1, PIK3R1, TRPM4, ACO1, E2F7, RAD51B, TRMT61A, SCP2D1, PROX1, TTLL3, TLR9, ZC2HC1C, ARHGEF5, ST3GAL1, CDK14, CHRM2, TMBIM1, CARF, CNOT8, HUWE1, CCT6B, PIAS1, AP1G1, RELN, TOMM20L, MEIS1, ST8SIA6, CDK2AP2, CYP2E1, SKA3, CNOT4, FBXO43, NYAP1, CHMP4B, OLFM1, KIF2B, DENR, PCDHB3, CASQ1, EXOSC10, RAB11FIP2, GLS2, HUS1, TUT1, PMP22, PDK3, GPR26, GALNT11, MGLL, PGLYRP1, DYNC1LI1, PTK2, NDUFS4, IMPACT, ULK1, ADCY10, CLNK, FGFR4, HSD17B11, RUFY1, UCK1, IFIH1, RHOG, SHANK1, SPOCD1, TGM1, PTGES3, ACYP2, EPGN, FGF19, NFS1, MBD3L4, PCDHGA12, FABP3, MOCS1, CEMIP2, CS, ADRA2A, PSEN1, XPR1, ATF2, SLC10A4, DUSP28, SYN1, TLR2, EPHA1, SRPK2, DMAC2L, KAT2A, MYL9, HIF1A, MYBPH, EIF1B, PLOD1, HOXD3, DUSP26, PEX11B, ELF3, SQSTM1, CDC42, RORA, RHOJ, DCSTAMP, METTL22, PTTG1, ARHGEF3, MELTF, KCNN4, REV1, CLDN5, NR2F2, CCT7, TUBGCP4, DRD4, TNF, DAB2IP, PCCA, HNRNPD, MAT1A, MAML1, HES1, LSM3, IL18, COQ6, INTS7, CRTC2, AGO1, LSM6, IVD, KAT6A, UTS2, COX6B1, GNB1, RPL26L1, POLR3A, GRIN3A, AGO2, UGT1A3, AP2M1, PFN4, AQP3, SLC8A1, IFT80, ATP6V0A4, BAG5, ETNPPL, TERF2, HSD17B2, NDUFS3, COBLL1, UBE2O, UBE2A, MAPKAPK3, GLI3, PHLDB2, PIGH, ARHGEF2, RRAGB, BMP4, MARK3, PQBP1, CLCF1, PPIB, ETNK2, GAS1, DGKQ, LHX1, VCPKMT, CAMK1, TNFRSF1B, VEGFA, DAG1, LTB4R2, APPL1, ZNF639, GPRIN1, CDC34, F2RL1, ERN1, FCER2, MSTN, FXYD1, NHERF4, TP53BP2, APOM, HYAL2, PLXNB2, LAMTOR5, ABL1, MZT1, COL3A1, LIG4, IFIT1, F9, L2HGDH, MAPK3, NRP1, SDC2, KAT2B, SPATA16, LRP4, CDC14C, COPG2, POU6F2, DYNC1H1, SUB1, UPF3B, SENP6, IFT20, SMAD7, MXI1, PTPRJ, RGP1, DCN, GUCY2D, B4GALT4, WNT5A, STMN2, ADAR, IDUA, PSMC6, SOD2, GDF2, NLRC5, WBP11, RAD23A, NHERF1, SLC9A7, DMXL1, PCDHB1, FGF10, MLYCD, ULK4, TNFSF4, UBQLN4, IRF3, SCN10A, MAN2A2, HSPA1A, HEYL, MT-ND6, SUPT3H, TIAM1, PITPNM2, SBDS, DAZL, SRSF3, AKR1B10, LRIT3, OS9, KANK2, TAF7, PABPC1, CEACAM7, SNCA, GDA, BBS4, PPFIA3, ABI3, HIPK1, SGPL1, CYBA, KPNB1, SCRIB, ARID1B, BAMBI, CDK10, SOX10, ADRA1A, ATR, FKBP1B, SAMTOR, NPAS4, UQCRQ, SPIDR, KCNG1, HPSE2, GCLC, SLX4, TGFBR1, GTF2H2, SYTL1, CEACAM1, KLKB1, ACAP2, HMOX1, OSM, HLA-E, LSM11, ALG12, ZFPM1, APH1B, MMS19, HS3ST3A1, GOLPH3, MTHFR, MAP3K14, SMARCA4, POLR1B, JAM2, MID2, BBS7, SACK1D, APOH, KIFC1, NUP210, PANK1, MYLK2, HNRNPM, CLASP2, ITGAD, TAP1, DLG1, MACROH2A2, LIF, RRAGA, AGRN, ANKRD1, PML, LAMP1, TRMT1, TRIB3, LEMD3, DLL1, DEFA1, CNIH2, RAB11FIP3, PAXIP1, RAN, SLC25A30, EMD, ZDHHC9, MAP3K10, ATG4C, SLC30A1, ROBO2, SLC25A13, KIF2A, HEY2, PRKRIP1, SULF1, P4HA2, HMGA2, OTUD4, AKR1A1, MYB, BCL2, IFNG, ERBB3, VAV2, ACKR3, PADI3, PAX8, LEP, KCNB1, CLP1, PER1, SYNJ2BP, PLAAT4, PIK3CA, SYT17, MSS51, INS, MAP3K7, BPIFB1, NEB, CNIH3, TNFRSF1A, PARVA, LRRD1, PEX14, DNMT1, POMGNT1, FCHO1, KANSL3, ARPC2, EHD1, THRAP3, CPS1, HOXA11, SCP2, RB1, ADCY4, SAXO2, PPM1A, SLC25A10, TMEM126A, MFN2, NUMB, IGF2BP3, GLUL, CIAPIN1, SOX9, SRF, FDX1, EREG, DRD3, OR7D2, SYNJ1, APOE, ADAMTS7, NR1H4, MRTO4, ARHGEF7, ARHGAP44, SCN5A, NIPBL, DOK2, DEGS2, TMEM100, PIK3CB, SEMA3C, RFXAP, MAP1LC3B, GPHN, HSD17B4, ALG13, GALNT3, COG1, RPA3, FOXL2, PPA2, GJA4, STIM1, NPPB, XYLT2, GRB2, SHQ1, KLHL41, OR56A5, SLC12A1, MMP15, AQP1, G6PC3, NUP133, XIAP, RRAGC, ATP7B, GIPC1, AVPR1A, NMRAL1, NUP58, CUX2, PDK1, AZGP1, ATP1A1, FSHR, DGKH, TNRC6C, ADD1, ESPL1, HACD4, CNTN1, MIS18A, BIRC3, CCNB1, RAMP2, TECR, TK2, GRHL2, GAS6, SETX, USP14, PRKCQ, RNF8, PLEKHM1, CHORDC1, MAFB, MYH6, APOBEC3A, SRP19, ATG10, TRIM32, CPNE1, BCL2L1, LPIN2, HAS2, SLX1A, PGAM4, TICAM2, USO1, GORASP1, PDE12, ALDOB, JAK1, G6PC2, IRF7, TNFSF8, CDK16, CHRNB1, AKR1C1, LEPR, IFI27, GOLGA2, SLC5A6, PLET1, NDC80, PAX2, CNGA1, BMP7, GP5, FKBP1A, IL17D, PEX5, NLRX1, RPUSD4, GBP1, CTSG, EIF2AK4, UTF1, APOA5, NUP42, IRF4, MAPK15, EGFR, HOXB8, PDE2A, RSL1D1, NUP93, MTHFS, GTF3C2, GTPBP2, RPP14, SYCE3, NFKB1, BIRC2, SOX11, HIBADH, KCNJ16, TFDP1, IL6, S100A9, DCTPP1, HSPG2, RAC2, TEC, CARD16, SYTL4, MRPS7, KCNQ1, ABAT, GSAP, PDCD10, ACAP3, TPR, NEURL1, ZC3H12A, RAD51C, POLE4, FXYD3, YWHAH, CCL19, SLN, FFAR2, ART4, TNNT2, KCNS2, SFRP2, SEPHS1, L1CAM, GALC, TNPO1, PSMD10, LCP1, SMG6, PDCD6IP, PCSK5, WNT9A, MPPE1, UBE2K, MMP16, GDNF, CD247, MESD, RUNX1, MTA2, SKI, DRD5, NME1, AARS1, FCER1G, AKAP9, METTL23, FERMT1, ECSCR, DGAT1, RARB, PPM1B, ETHE1, HS3ST5, NSMF, BPNT2, SMYD2, SAMHD1, MRPS18B, DCLK1, PPP1R17, MT2A, CORO7, NOS1AP, INSL5, SPARCL1, SST, MAPK8IP1, LCK, PRKD3, SAMM50, CSF2, RPF2, PICALM, PARP9, DKK4, LRAT, MAP3K5, CHST5, FNDC5, CD300C, IL4, RASGRP1, TAF10, SCD, MAPK12, MSH4, B3GLCT, DISP1, DGKI, MEGF8, CD36, UFD1, IFT70A, FBXO11, PTPN11, SERPINE1, AFG3L2, COL9A2, SELL, CHTF8, CORO1B, ALOX12, DBN1, MVB12A, MRPS6, DAP, VANGL2, IL12A, SCARB1, EMID1, ADCY1, NT5C1A, PDCD5, TBC1D32, APLN, SOX4, MAPK13, SLC17A8, MET, RTN4RL2, CAMK4, IL23A, DNM3, SPRY2, CHMP3, WNT7B, DLL4, HNRNPA2B1, RYR1, PHF8, HAVCR2, ACOT4, KIF20B, NUDT12, BCAN, PLSCR1, MLXIPL, FDXACB1, CAV3, WNT16, ANKRD50, LAS1L, GPAT2, NFE2L2, ESRP2, LAMB1, EPCAM, PAX3, CHTOP, RBX1, TSEN54, DGKG, CUL4A, DLD, DGUOK, ATP1A3, BUB1B, IFNE, NUAK1, ATP1B3, TBX6, STING1, CD28, TYK2, MCM2, VIM, SLC6A9, SAT1, EEF1A1, HSPA1B, TBX20, CNOT7, CRAT, LCE1E, RHOC, LOXL3, HSD17B10, STXBP1, ACTN4, FADS1, ARTN, UQCRH, USF1, KCNJ9, HIP1R, POFUT1, NEFL, PTGS2, LIMS2, SEC61A1, CDK4, EXD1, SPINT2, ZSCAN4, RNF113B, GAB1, RELA, DHX36, CXCL10, RIOK2, MEMO1, ZSWIM6, DDX31, SPOPL, HINFP, VPS29, SELE, SLC2A7, TRIM11, SEMA5B, SHPK, CDC45, ATP1B1, CXCL8, GLUD1, HAL, NRBP2, WT1, UBB, ATG14, ARRB1, HMGCS1, FOXP3, CARM1, BAX, DUSP10, SUCLA2, TMEM102, ATXN3, ITGA3, TOLLIP, HPGD, FCGR1A, BMAL1, RABEP1, VIL1, ADCY5, GGTLC2, PLP1, RNF212B, ARHGAP6, SMARCAD1, PTF1A, PSMC5, GFAP, ACTC1, UBE2N, GATA2, PLA2G4C, RANGAP1, GATAD2B, ALDH5A1, OR5T1, GOLGA8M, CBARP, ERBIN, H2BC21, CCN1, PTEN, ZNF135, B2M, GAK, SIRT1, PLEC, EXT2, MT4, CBL, CPSF3, TAOK3, SPX, TUBB4A, LTO1, TOMM5, NDEL1, ZNF488, SYT11, GNL3, PDE6G, LIMS1, TCOF1, CERK, CYB5A, AZU1, SLC4A4, PEX2, GCK, COL9A1, EPPK1, SLCO2A1, CD9, OAS2, CYFIP2, ASIC1, UPRT, RNF20, IL12B, BLOC1S6, SDHA, CSTF2, PER2, OGT, PIM1, ZAP70, SPAST, TPM3, NTN1, KLHL15, ALOX5AP, MYOM3, PPP2R5A, GALE, IRF5, PAH, ABHD12, LOXL2, PYHIN1, CRIPTO, NCOR2, DLC1, PDE6B, CCNG1, PLA2G3, EID2, RPA1, PDE8A, ACOD1, HOGA1, SFRP5, SDR16C5, EHMT2, UBA3, AKT3, SHROOM2, KAT6B, EIF6, IER2, PTPA, TMBIM6, AQP2, ASTL, FOSL1, SOS1, MAP1B, ASF1A, MAPKAPK5, OSCAR, ARID1A, HCRTR2, TEN1, OTULIN, UGT2B4, UQCR10, SCG5, DDB2, SDHAF3, POU5F1, TSC1, ASB4, PROCR, PSMC3, ATG13, ENO1, RILP, FSHB, TNFRSF21, GABRA6, SUPV3L1, PLEKHA8, CPEB2, BBS12, NBR1, KLK8, TOMM40L, FEZ2, HORMAD1, BMP2, PRTFDC1, CNTFR, PLXNB3, MYL2, FASN, EIF4EBP3, FAR2, BTC, PALM, MADD, TRPM7, AXIN1, PRAME, ANLN, SRPX2, LSM4, MLPH, GBGT1, NKX6-1, FOLR3, RPS15, GUCY2F, POU2F3, EXT1, SLC26A2, USH2A, CDC20, BMF, SUMO1, CDK6, ADPRH, MAPK10, UGP2, NPR1, PSMC2, APLNR, PACSIN1, PIGN, FGFR3, AKR1C3, TNNI2, GSTA3, CEP290, EIF2B1, RFX2, CYP11A1, ABCG1, AMPD3, RAB35, MTOR, SPINK13, AHI1, MYBBP1A, PREB, KRT18, IWS1, RBPJ, DLG5, OGN, ZPR1, SLC12A7, CHMP6, PNLIPRP2, SLA2, ACER3, SOX6, CYP1A1, BMP2K, TARBP2, WRAP53, TMEFF2, VAPA, BCL2L11, NTF3, POU4F2, NBL1, VMA12, HYAL3, SIK1, SERBP1, COL5A2, TENT4A, TRIM16, NLRP7, ABHD17B, SMO, PTPN6, ARAF, MUC4, NNMT, SCUBE1, NODAL, STRA6, PLAA, IFT122, MIP, NRBP1, MRPS9, BMP6, POLR3D, CALM2, CXCL12, KDR, KIF18A, IMPDH1, NEU4, SFRP1, DEPDC1B, SSC5D, CORO1A, RCC2, SDCBP, ADORA2B, PFN3, NR6A1, PAX6, PPIG, MYC, MGA, ATM, HSF5, PYCARD, RNF128, STAT4, TPM1, RC3H1, ATF4, AUNIP, SLC1A4, GGPS1, EIF3D, ADAM17, APC, CYP3A5, GTF2H5, CIAO1, HAS1, SNX6, ATP5MC2, LAMC1, EIF2AK3, KIF2C, MID1, BST2, TH, RAB11B, EPHA3, RASA1, NPR2, SKIC8, PMPCB, NT5M, RFWD3, CDH10, ABL2, CCDC40, PM20D1, PARP16, GJA5, SMU1, GRM3, AP3D1, SCEL, GPX4, LIN7C, CD81, DPY19L2, SPACA5, PARP1, NDRG4, MAPDA, INPP5F, CX3CR1, GAL, HTATSF1, TRMT13, ALDH8A1, TMEM204, HIF1AN, ACOX2, IFNK, DHDDS, TMCC1, P2RX7, OPN1SW, NT5E, PSMD9, CXXC1, CHEK1, UBE2D3, PHKG1, LINGO1, MACROD2, TMEM250, ZBTB16, HEY1, MCC, PKD2, RGPD4, LARP1, EXOC2, GALNTL6, ZNF653, FDXR, ERI2, PGM2L1, MTHFD2, GLRX3, MAPK8IP3, SLC5A2, ACE2, SLC37A4, TCAP, DOCK2, FBN2, QRSL1, LTF, RARA, HMGB2, ZC3H11A, TUBB2B, SELENOI, ACVR1C, HIPK2, AXIN2, ADAM9, ALDH4A1, SLC7A9, ADM2, H3-4, KARS1, MMP14, TFAP2A, TMCC2, CDAN1, IL17A, TRAT1, KCNK13, PNPLA6, NDUFB4, SELENON, TPST2, SLC6A8, LAMTOR1, CAPN10, HS3ST2, IAPP, H2AC25, NUTF2, IL12RB1, CCM2, ITCH, TPPP3, DCLK3, GCG, TLR3, AKR7A2, NEU2, SON, SLC30A5, CEBPB, DIO2, SELENOS, CCL20, CALB1, FAP, BST1, SMYD1, FNDC4, SMIM20, FXN, CALM1, SLC26A6, SLC1A5, SAP30, LTB, ADGRB2, ERCC1, CXCL13, VCAM1, SMC3, YWHAG, SARM1, PELO, MEX3A, SRSF4, CD226, CHMP1B, ENTPD7, EPHA4, BASP1, HSPB1, MEIS2, ATP6V0E1, GTF3C1, DLG4, ADCYAP1, HRAS, IL6ST, URI1, CDO1, NCR1, SMARCE1, IFT81, PPP1R15A, APOC2, SLC9A8, GNL3L, GART, FFAR3, VIP, ATF3, SOS2, MOCS2, PHOX2B, IL31RA, MOV10L1, DPYD, LAT, TPCN2, NGF, METAP1, CES1, SHTN1, HAP1, IRGM, NPC1L1, SPINK1, GABRA5, ARL13B, UPP2, PPP2CA, DDB1, MTERF2, STAC3, BCOR, MARVELD2, SGMS2, MYL7, ULK2, HOOK3, MAVS, ITGAM, GH2, CSNK1D, RNF169, S100A10, PPARGC1B, NKX2-5, CDK2, SCIN, HSP90B1, PRKD2, TECRL, RIPK1, NPTN, NES, IFT52, IRF2, MAP1LC3A, FSCN1, SCNN1G, SFRP4, GDAP1, EPHB1, ZFP36L2, TAT, INHBB, TRPV6, RP1L1, IL2, APOBEC3C, CDC73, OSMR, PTK2B, AJAP1, CDC25C, SPDL1, SSTR5, CCT5, TAF8, MAPRE2, ASPG, SLC26A4, TMED5, CACNB4, TFAP4, BMP5, FGF20, GJA1, DHFR, GAPDHS, WARS2, ID2, CCNQ, FLCN, CDK13, ADGRE2, ITGB1BP1, F2, COBL, RUVBL2, ACACA, NUF2, VCAN, PPP2R1A, TNFSF9, SRD5A1, TMIGD2, BRCA1, RAB11A, DKK1, KCNN2, MTG1, DDOST, RNF185, CDK5RAP2, GSTA1, RUFY3, HAX1, HGS, ISL1, TERT, ZNF16, GPD1, MTRF1, H1-0, RYK, DUSP7, SLC26A5, EXOSC3, ERCC2, SLC4A10, HSD11B1, OR4C12, MICB, APOD, PRKAA1, GCM1, ANK2, TRPV5, PFN2, LRP2, OPHN1, NR2E1, DPY19L3, PLSCR2, PLCE1, GATA3, PRPF19, POLM, RFX6, TPPP2, BAD, LIMD1, NDUFS1, LATS2, DNAAF6, PARP14, CCP110, PIGB, UBE2B, HCAR2, POLE2, MCOLN1, ALB, PPT1, SOX17, RANBP1, CAT, EDAR, RBCK1, CYLD, DISP3, IL1B, STK25, PDYN, GALK2, CD74, DRD2, POGLUT2, SLC5A4, NSMAF, CYP1B1, OPRM1, PIN1, PPP1R3C, MYF5, THRSP, WRAP73, MYRIP, SORL1, MIA2, DYNC1LI2, DYNLL2, FBLL1, TBPL1, CMAS, S100A7, PRKCB, HDGFL2, MTPN, KANSL2, PAG1, CTTNBP2NL, COPS8, FCN1, CDK5, PHKG2, ACVR2A, SLC66A1, ARPP19, NPC2, NMU, ABTB3, NPHP3, MARCKS, PLA2G4A, NUP54, CNOT6, ID1, RAD51D, DNM1, BRMS1L, MT3, SRSF6, ATP5F1C, TERF1, PSMD13, PEX13, FKBP8, SCNN1B, CRH, ZMYND10, CENPF, SNX4, RCHY1, PEX7, TAOK2, PARP10, EEF2, GCHFR, PPP4R2, RHCG, ELF5, CYP11B2, RIPPLY1, PHACTR1, H4C1, TRERF1, ALG10B, MSH6, NUDT9, TYMP, RIMS2, CCDC8, ALOX12B, C1QBP, EEF1A2, MYL4, MYCN, SRRM1, HIRA, LILRB4, MT1E, CHST6, MIF, SOX30, TDO2, WNT2, PRKD1, SOCS5, TAF1C, TNIP2, POT1, RAB23, KCNJ14, UBD, SIN3A, STMN1, GABRG1, SUPT5H, APLF, ANGPTL3, RACGAP1, ATG16L2, CAV1, WNT3, CCAR2, HPSE, RAB29, EDNRA, CNOT2, BCL3, CYGB, SCD5, CHMP1A, NEIL2, AKT1S1, FLT3LG, ORAI1, SLC2A5, TRAPPC11, TRPC4AP, PKP3, TEK, HCN2, GABRA4, LILRB1, ABHD4, THNSL2, VAV3, GALNTL5, SLC27A4, CDC25B, HSPE1, CD44, NUP153, ALOX15B, TMEM178A, PI4K2A, NFASC, ACVR1B, DCDC2, GCDH, TG, OAS3, POC1B-GALNT4, NDUFB10, PSMB9, LPIN1, FOXO1, MAPKAPK2, COPRS, SLC6A7, FOXP1, ITGA8, POLR1D, UQCRC1, MGST3, CD2, PIAS3, CTSH, GTPBP4, BAAT, GGT1, MED24, PTGER2, HLA-G, RENBP, PF4, TRIM13, ADRA2B, NINJ2, SMCR8, DSG2, UPP1, GTF2F1, RALB, PTPRC, GCFC2, CENPI, GRIN2D, APOLD1, OPLAH, ZFYVE16, GSTA2, PI4KB, CASQ2, OR56A1, CHCHD3, PAFAH1B1, PHLDB1, EPN2, NFATC1, ARRB2, PLA2G2A, HYAL1, UCHL5, AVPR1B, RAB7A, MGST1, SMTNL1, LMBRD1, TLR8, KLHL9, GRIK4, MT1G, TAB2, MTM1, APOA1, ALDH3A2, ACSL6, SLC6A4, MED6, BACE2, TMEM258, BAIAP2, TUBA8, SLC27A2, TNNT3, MINDY1, MT1B, MRPS18C, MAD2L2, UBQLN2, RRP1B, POLB, UBAP1, LARP4B, CHI3L1, CALR, GSTA4, H2BW1, TAB1, P2RX5, DSE, ATF6, CYP4A11, STIM2, AATF, TRPV4, GLB1, MAGOHB, UPF3A, NR1H3, TBC1D20, KAT5, BSG, SLC10A3, TWIST1, SLC9A1, XRN2, ODAD2, CYP2A6, PTGDS, STX1B, PFN1, FEM1A, PIK3C3, MRTFB, GRM6, CYP7B1, SCN4B, BYSL, ABCG5, APOC1, CPT2, ALDOA, RAMP1, HSPA4, PRDM16, BCL6, SRSF7, AURKB, INTS12, PDZK1, KIF4B, ATP4A, FGFR2, HIPK3, SOX5, CCR7, TOX3, CACTIN, POU4F1, BMP1, TGFBR3, RFK, ADAMTS18, BCDIN3D, HCN4, PEAK1, FGFR1, RAB13, ADAMDEC1, IL4I1, MUC3B, GTPBP1, GPER1, TBX5, ATP5PF, IDS, OR5A2, PLAUR, TLN2, IGFBP4, SERGEF, IFNW1, RPL13A, JAK3, SELENOK, MRAP, WDR33, APP, COX18, TCEA2, CCNK, PYDC1, PAN3, PTPN7, NSFL1C, TRPV2, RBBP4, SMPD3, CLRN1, AKAP3, VNN1, SLIT2, BDKRB2, NDUFC1, RIMS1, PABPC4, COL1A2, RTN4, TARBP1, SYTL3, KIF26A, JAK2, ADCY6, PINK1, DCHS1, ALDH1A2, CERCAM, INHBA, WDR45, VASH1, MYL6, NEDD4L, REST, GCLM, DCLRE1B, CNOT1, AKAP13, CYP1A2, POLA1, CLASP1, RNF168, CLNS1A, TMEM119, CREB1, GNPDA1, PKP2, CPSF4L, MTA1, KCNH2, DNM1L, B3GNT7, VEGFB, FER, ACLY, RPSA, ATP8B1, KIF5A, NDUFAF7, ZNF385A, NMT1, SLC22A12, GNB4, CHMP4C, HACD3, SCN8A, DCANP1, GRID2, CLIP3, SERPINB6, AP2A1, INS-IGF2, CD40LG, SERINC5, TRAK2, KIF3A, ATP6V1B2, IMPDH2, FBP1, RPS10-NUDT3, PRKAR1B, BMP8A, TLR7, BIVM-ERCC5, MYL1, CLIC1, PSPH, RNF222, H3C1, HK1, CCND1, SRSF10, DDX39B, IDNK, LGMN, SPINK14, PDF, FERMT2, APOC3, SOAT2, POLE3, HNRNPK, SLC9A6, MBD3L2, KCNK4, MORF4L1, TRPV1, CACNG8, BATF
